Source: Rummagene, which extracts columns of genes from supplementary tables. Genes are given as human symbols even where the study used another organism, and not in the table's order.

Genes (8): EOMES SATB2 PGK1 BCL11B SOX2 MBP AQP4 HOPX
Column: nihpp-2023.09.22.559056v1.nxml--Antigen
Caption: MBPSOX2EOMESBCL11BHOPXSATB2NeuNAQP4PGK1

Paper: PMC10543006
